Source: Rummagene, which extracts columns of genes from supplementary tables. Genes are given as human symbols even where the study used another organism, and not in the table's order.

Genes (6): TBP, TPSAB1, RPN2, HK1, TRAF3IP2, POLR2A
Column: pone.0133889.s004.docx-0-Gene_locus
Caption: cerevisiae [22, 23]. Gene sequences were amplified using the primer pairs as described in **S1 Table**  Gene loci used in this study and primers for PCR.(DOCX)  Click here for additional data file

Paper: PMC4526645
